Paper: PMC12789243
Source: Rummagene, which extracts columns of genes from supplementary tables. Genes are given as human symbols even where the study used another organism, and not in the table's order.

Column: 384_2025_5073_MOESM2_ESM.csv--Supplementary_Table_S2_The_detailed_coefficients_of_the_seven_genes_included_in_the_prognostic_risk_score_model
Genes (7): DIRAS2 LEP MS4A2 NALF1 OLFM2 SLC35G2 SUSD4
